Paper: PMC13545378
Source: Rummagene, which extracts columns of genes from supplementary tables. Genes are given as human symbols even where the study used another organism, and not in the table's order.

Column: mmc2.xlsx-Table_S2A-Unnamed_4; mmc2.xlsx-Table_S2B-Unnamed_5
Genes (6): SH3BP1, ADCY6, HSPA1B, LIMS3, GATD3, H2AZ2

Column: mmc2.xlsx-Table_S3-Alt_Gene_Name
Genes (33): ALG10, MYL12A, MAP1LC3B, RFX2, CBS, ACOT1, RGPD2, HBG2, MOB1B, RBFOX1, CCZ1B, AMMECR1, ZFY, U2AF1, HSPA1B, SLC2A14, GPHRA, KDELR2, TVP23C, MAGOH, ARL5A, LIMS3, ADCY6, NXT2, H2AZ2, RTL8C, ZNG1A, TRAPPC2, SH3BP1, GATD3, GK, CLIC6, ZNF417

Column: mmc2.xlsx-Table_S8A-Enzyme
Genes (202): MAPK13, CDK7, IRAK1, DAPK1, FER, TNK2, GRK5, MOS, STK39, DYRK2, CHEK2, CSNK1A1, PRKAA1, PRKCE, INSR, PRKCB, MKNK1, GRK6, NEK2, AURKA, LRRK2, JAK1, HCK, CLK1, MAP2K7, SRC, ROCK1, PIM2, RAF1, ALK, MAPK11, EGFR, MAP3K5, LYN, MTOR, NTRK2, MAP3K14, MAPK8, IRAK4, MAPK3, KIT, EIF2AK2, PAK1, TTBK1, SGK1, MAPK10, CAMK2A, SYK, PRKD1, MAPK7, ROCK2, CSF1R, PLK2, ATM, PAK4, NLK, MAP3K11, JAK2, ULK1, LATS2, IKBKB, MAPK15, CSNK1D, PRKD2, RPS6KA1, STK3, BRAF, CAMK4, PHKG1, CAMK2D, HIPK2, PRKG1, CAMKK1, CDK2, PINK1, MAPK14, PLK3, CSNK2A2, BUB1, MET, ERBB2, CDK1, MYLK, EEF2K, GRK3, PTK2B, MARK3, MAP3K3, SIK2, WNK1, ABL1, MAP2K1, BMX, PIM1, SIK1, PRKAA2, FLT3, PRKDC, RPS6KA3, FES, PDPK1, CSK, CAMK2B, TTK, KDR, MAP2K6, PTK6, IGF1R, LCK, GRK2, VRK2, TGFBR2, PTK2, FGFR1, PKN1, RPS6KA5, RIPK3, ZAP70, MAP3K1, MAP2K4, PRKCH, PDGFRB, PRKCI, TGFBR1, BTK, TEC, CDK9, TBK1, PRKCQ, MARK1, RET, STK11, PRKCA, FYN, CAMKK2, CSNK2A1, PLK4, NEK6, MAP3K8, CDK3, ITK, TYK2, FGR, PLK1, MELK, OXSR1, AKT2, MAP2K3, LATS1, MAPKAPK5, PRKG2, GSK3B, CDC7, PAK2, AURKB, STK4, YES1, CHUK, AKT1, PIM3, BRSK1, DAPK3, STK38, CDK4, JAK3, PAK3, MARK2, TRPM7, RPS6KB2, MAPKAPK2, CHEK1, NTRK1, VRK1, IKBKE, CDK8, PRKACA, EPHA2, CLK2, NEK1, GRK1, MAP3K7, ATR, CAMK1, GRK4, DYRK1B, PRKCD, MAPK9, CDK5, MAPK12, STK26, SRPK1, PRKCZ, ILK, RPS6KB1, AXL, CDK6, GSK3A, PRKCG, DYRK1A, ABL2, CSNK1E, MAPK1

Column: mmc2.xlsx-Table_S8B-Enzyme
Genes (7): KAT8, KAT5, EP300, KAT2B, HAT1, CREBBP, KAT2A

Column: mmc2.xlsx-Table_S8C-Enzyme
Genes (9): SIRT2, HDAC1, HDAC3, HDAC2, SIRT1, SIRT3, SIRT6, HDAC6, SIRT7

Column: mmc2.xlsx-Table_S9-Gene_Name
Genes (187): CLIP2, LIMD1, DYNC1H1, TERF2, H3-3A, BRD1, TCOF1, SSB, PRDX6, LDHA, HNRNPA1, BLVRA, NIPBL, VIM, SFPQ, BRD3, BTF3, VCL, HMGN3, NOLC1, GAPDH, PJA2, PTMS, VAPA, SPATS2L, H1-4, HNRNPU, YWHAE, MACROH2A1, HADHA, HP1BP3, TPR, BAZ1B, TCP1, RRBP1, YWHAZ, RBBP7, PACSIN2, HSPA4, PDAP1, EEF2, MSN, MAPK7, CUL4B, AFF4, ENSA, PTGES3, NSRP1, TOX4, DHX9, MT1E, DOCK6, GPC1, SUMO1, NUMA1, DES, ING4, XRCC1, RBM14, ANXA2, RARS1, SOX11, RSF1, HSPH1, YBX1, NFIC, AASDHPPT, RPS15, CCAR2, PRR12, LGALS1, PLIN3, CLIC1, FLNC, RAI14, SYNE1, SERF2, HNRNPM, MECP2, FSCN1, MATR3, H1-3, CENPE, DOCK7, GSN, MDH2, RUNX1, HCFC1, THOC5, BIN1, MED12, MT2A, CDV3, PBK, PDHA1, H2AX, SACS, HMGA1, H1-5, HDGF, HMGA2, HADHB, KMT2D, SLC25A3, PFN1, ACTN4, PLEC, EP300, PIN1, NAB2, NBN, RPL15, ENO1, TOP1, EP400, CBFB, SUB1, RAI1, PGAM1, HMGN1, CFL1, TPM3, CYFIP1, MYEF2, TPM2, PSMD1, MLLT1, NES, FLNA, DCPS, ANAPC10, XRCC5, STOML2, H3C15, CREBBP, SAP30BP, RAD23B, NUCKS1, TPI1, NUCLEOLIN, SAFB, GTF2F1, KAT7, CDK11B, SWAP70, CAP1, UBA52, COG4, HSP90AB1, PDLIM2, HSPA12A, CAVIN2, U2SURP, PKM, ACTN1, PCNP, EEF1A1, DIDO1, BCL9L, MYH9, HSD17B4, VDAC2, MTPN, H1-2, ACTB, NAV1, ATXN2L, TRIM72, HSP90AA1, STMN1, TPM4, URB1, TOMM70, VDAC1, RNPS1, H2BC12, TOP2A, H1-10, DDX5, FTSJ3, FASN, MCRS1, ANXA1, LMNA, NEXN, NPM1, PDPK1
